Gene lists read by software from the paper's tables and supplementary files (Rummagene). Names were converted to human gene symbols, whatever the organism studied; row order is not kept.

Genes (19): AHR BATF CCL20 CSF2 HIF1A IL12B IL17A IL17F IL1B IL22 IL23A IL23R IL26 IRAK2 IRAK3 JAK3 NFAT5 NFKB2 SOCS3
Column: v1.xml-Table_I-Gene

Paper: PMC6684376
